Source: Rummagene, which extracts columns of genes from supplementary tables. Genes are given as human symbols even where the study used another organism, and not in the table's order.

Genes (60): FLT4, IL1A, F5, EGF, COL1A2, B2M, FLNB, COL5A3, IGF1R, SULF2, MYH4, SERPINE1, IFNGR2, MMP9, FAS, ITGB2, IDUA, ITGB5, MMP2, FGFR2, CYP2E1, AGT, ITGA2B, F8, F2R, ITGAE, SGSH, F9, FGB, FGG, HLA-B, COL1A1, FGFR1, HEXA, MET, GUSB, ITGA9, SERPINA1, BDKRB1, INSR, IDS, NAGLU, LEPR, HLA-C, FGA, ITGAL, ARSB, RAB5C, ALB, VWF, ITGB3, PROS1, MYH3, HLA-A, MYH7, TLR4, CD40LG, IFNAR2, GALNS, SERPINC1
Column: pone.0036212.s004.xlsx-Sheet0-Top_Canonical_Pathways
Caption: We describe here the top 3 significant results (the remaining categories are described in **Table S4**)  Ingenuity Pathway Analysis (IPA) results. (XLSX)  Click here for additional data file

Paper: PMC3346765
